Gene lists read by software from the paper's tables and supplementary files (Rummagene). Names were converted to human gene symbols, whatever the organism studied; row order is not kept.

Genes (2326): CLEC10A SAT1 NOP2 NPLOC4 KCTD5 ZNF641 RFC2 DSC2 CCZ1 CHAC1 PLVAP TATDN2 MANBA HNRNPL TFPI2 F8 EIF4A1 ATP6V0A2 SMURF2 MAFG FAM53B ADM2 GYG1 NAA15 CAPN15 PDPK1 ZMYND19 SPACDR CXADR TXLNG CSF3 LGR4 RAB5A NOLC1 MAP2K3 SNX21 ENGASE CFD GPM6B TRA2B GPS2 VAV2 TNC H2AX SLC12A5 IRAK3 ZNFX1 EGLN3 NCOA1 FSTL1 RNF139 SAMD1 PABPN1 LRRC8D EIF5 S100A3 PCGF5 PPARD GRINA MT2A TMEM243 KLHL29 SSH1 IDI1 SLC31A2 CTSL SSPN PAN3 CHADL ZNF202 PDE4B PRKCA CCDC157 NACC2 CDK14 HNMT RTL5 RASSF10 ICAM4 ST3GAL4 TRAM2 SLC2A4RG METRNL SLC25A43 SLC5A6 ETS2 MCL1 FPGS NTF3 NBPF19 ATF7IP2 C6orf120 CMC4 ZP3 GPR137 CD82 DENND2B SPMIP1 CST3 NPC2 UNC13A CD44 ME3 LKAAEAR1 AK1 ZNF593 ACHE PARP16 RAB12 CCNB1 FRMD4A SYDE2 C9orf72 LPCAT1 BOD1 DENND2D PSMD11 HAPSTR1 GIPC3 DTX4 CBR1 BMPER TFIP11 RBBP6 COL27A1 BRCA2 BIRC2 HPSE SAMD4A RPS19BP1 FAM3B COQ10A BATF2 HMSD KLHL36 BIN1 RNASEH2A NDST1 KANTR NSUN5 HAGHL WDR74 COL6A2 CCDC85C RARRES2 GPATCH3 POGLUT1 TCP1 CCNE2 SELENOP EIF3C CCDC136 EGFR ADNP2 MPP3 CLN6 PKNOX1 RUMY4 BCL7B MTRF1L TRIB2 ATF5 CASTOR1 EVA1C TNFAIP8 RSL1D1 NEK10 BEND7 ABLIM2 TWIST2 AGPAT3 HOXD10 SLC19A2 DCUN1D3 BRAF GATD3 ADAT3 TAF13 VEGFB CITED2 RIPOR3 MPND TDP1 GPX3 MAGI3 NUPR1 SUMO4 NR5A2 ACSS1 ICAM2 RELB RRP15 NAA50 CNOT1 GPR82 C19orf12 TP53BP2 GOLGA8A TCEAL2 C2CD4B PPM1D HSPD1 PLCE1 DNM3 DHX37 NCOA7 ARAP2 SPATA6L FBXO5 TNFSF9 NUMBL C21orf91 PBX1 ZBTB46 CELF2 LRRC58 DYRK3 MITF CFAP184 USP38 FAM117A TWNK CLCN2 TSPYL2 TCN2 ZNF263 ID4 CDC42SE2 DGKQ DUSP23 NPTN MMP16 ACVR2B CHORDC1 LPIN3 GPIHBP1 P2RX2 SLC25A25 SLFN11 TRAPPC2B NAMPT EEPD1 GEN1 CNOT12 RBM48 MOB3C PTPRK RFTN2 TRIM2 RFX1 ZNF394 NCAPG2 ISOC1 OTUD1 RASGEF1A MMD ZNF316 RAP2C ZNF765 LACTB MEI1 ZFPM2 MAPRE1 TRIM41 CALM2 ABHD17B GDF11 MATN2 ROCK2 ZSWIM4 MALT1 BCO2 GPR37 BAZ1A VPS37D TMTC2 RASSF2 DKKL1 PLXNA3 NPIPA5 H2BC5 ATXN1L ZFHX2 CLIC2 LIN7A COQ10B FTL IL6 PHLDB3 SH3BGRL2 TNFRSF11B GEM MINK1 AIF1 MAPKAPK3 BZW1 MAPK13 ITGAV PRR5L C2 PLCG2 RIN3 LTBP1 B4GALT1 BRPF1 RRAS FBXO6 PDLIM1 TRIM16 MRTO4 GDPGP1 MYLK FCHO1 GTPBP4 APOD RP2 ZNF219 RELL1 PDIA5 PHLDB2 EPOR PLEKHF1 ZNF584 SLC1A5 ARHGAP5 CIMAP1B SLC52A2 GNAL NECTIN3 VSTM4 ACVR1B SAP30 METTL1 RNF24 APOBEC3C SH3BP5 PCSK5 FBXO11 EZR RPS6KL1 RIOK1 LY6E CCDC88B NPB NSMF TMCC3 GTPBP6 DXO RHOF CACYBP VEGFA NKRF CEP131 CCL5 GSTO2 COLGALT1 FKBP5 EDNRB PPP1R15A RFTN1 RNF185 PYGO2 RSPO3 SFMBT1 LIN52 RCN3 ZEB2 MAP2K1 PAPSS1 SLAIN1 TBC1D12 CDK18 CDO1 C10orf88 PSD3 UBD MIGA2 MIX23 SLC30A1 CRHBP NUDT19 IRX5 GRPEL1 TRIM14 SRC BRPF3 TMEM51 BCORL1 SMG9 TNFRSF1A KHDRBS3 STAB2 SNX33 SLC45A4 ERVK3-1 BIRC3 CCDC24 LAMA5 AP1AR CD83 RBM39 DOT1L IGSF23 ABCA3 DLL4 MED26 CD14 TARBP1 BSCL2 IFT54 CYP4V2 SQSTM1 SOWAHC CHERP ADAM9 GAS7 DNAJA1 APEX2 ADAM32 CPLX1 NEU1 LOC102724594 RIOX2 MAT2A ANXA11 COL5A1 KLRD1 BMP2 TEF FRAT2 C1orf21 TBC1D2 TUBB4B RAMP1 LSAMP HNRNPF TOP1 RHEBL1 DRAM1 DCUN1D4 SUSD1 B3GNT2 RCL1 GSTM2 PRRX1 PYY RHCE PUS7 RELT SOD2 DSN1 TACR1 TCEA3 VASN NDUFAF7 LRATD2 ZBED1 CTSK PPP2CA OGFRL1 ELOC ING1 GNG10 ITPRIP GMPR PLXNA1 NINL LHFPL2 SRSF5 AMPD3 SLC27A2 MPZL1 USP42 MACIR IVNS1ABP TMEM176A STC1 PNMT SPACA6 NCR3LG1 TAF9 PPP3R1 PRKN FUT4 AXIN1 SLC25A32 CNP MFAP3L IFFO2 RASSF5 MYLIP SEH1L SSX2IP POLG2 ABCC3 C1orf56 DNAJB9 NOVA1 ALOX5 BCOR EYA3 SFPQ STK17A CYP4B1 CCDC18 CMIP RIPK1 TMEM200A TRAF6 TMEM217 CADM1 CCL2 GNPDA1 GTF3C4 IRX3 LTF JAK3 CLDN10 HSD3B7 KLHL25 STK39 ANGPTL4 RGS3 HBP1 TMEM47 URGCP VAPA SCN9A SACK1G PPP1R3B NPY1R RNASE4 DNAJC5G SORBS1 ANKRD6 GNAI3 MAP3K9 PIM1 RNF19B UBASH3B NECAB3 FILIP1L MAPKAPK2 TACR2 COPZ2 INO80 FDX2 CEP164 GABBR1 SNX18 ITGAM NEK8 DNAJB2 IMPA2 NR1H2 TRAF3 ZSWIM6 PDZD2 TSPAN7 STC2 URB2 MROH6 KREMEN1 KLF13 KHNYN DSP NDST3 SLC41A1 LMNA FLVCR1 WTIP ZBTB2 ARHGAP12 LAG3 TRIP10 NEK6 ERN1 PARG SYT15 ADAM8 DPP4 SELENOM CXCL2 POLE RARA SLC22A3 B3GNT9 HAS2 SPHK1 MIDN DHX33 KBTBD2 ABL1 PROB1 DNAJC7 ACBD4 H3-3B NPPC COA7 SGSM3 GULP1 GPATCH2L CAMK1 TLL1 TBC1D31 ZPR1 NTN1 BOD1L1 IER5L RFC3 TM9SF1 TEDC1 SV2A PRNP RASGRP2 LMTK2 RRAGC ZNF503 PAG1 EFHD2 ARRDC3 ATP2B1 PKDCC MAPK8IP3 MATCAP2 FGFRL1 TMEM120B C1orf54 CEP83 EAF2 ENTPD6 UBXN8 PVALB NBPF15 OSBPL1A SIN3A KCNB2 MGAT1 VILL TFB2M CD70 LY96 CYB5A GRIK5 ANKS1A SGPL1 SPINDOC DSE LIMCH1 CENPV NBPF9 TMTC1 C1RL TTL C8orf82 SEMA4A SDCBP ZC3H12A ETV7 ARRDC4 EIF4EBP3 FNIP2 CES1 FMNL2 C7 TAF5L SRSF2 FOXRED2 NXPE3 RAD52 BHLHE40 CEBPG GTF2IRD2B PLEKHA2 ITPR1 NENF ADAMTS1 ADCK2 ACSS3 IRF7 C2CD4C CYSTM1 ZFX TXNDC11 LYPD3 MNS1 SFT2D1 FCGRT ACAP3 LYPD6 AVIL NR4A3 HSF4 SAMHD1 CABP4 SEC16B PNO1 CTNS MAFF RFLNB IKZF1 EHD1 SPATA2 BEST1 ITGB5 IFNGR2 RAB3IP SCAF4 ZNF367 ZNF579 SLC7A1 CHST2 THY1 ATP6V1B2 ARMC5 DHRS3 TUSC1 TBKBP1 CPPED1 PDK3 IL4R CEP170B PTGR1 OSER1 NANP ADM TAF1B ADAMTS12 ANKS6 SREBF1 PUS1 CD302 TMEM150A IGFBP6 NUP98 LIX1L PHLPP2 CPXM1 TOP2A NOCT GLIS2 KLF5 KANSL2 ERRFI1 METTL27 ASB13 FSTL3 BST2 RFX5 CLEC1A SOD3 CD79B CCNG1 MAPK12 HAPLN3 RBP5 CCDC14 CD47 TVP23B ZNRF2 CD81 SPATA2L KCNC4 ZNF837 EFNB2 TAF7 ROPN1L MDGA1 COCH GNB1L THAP2 GPAT3 JUND CD93 SRPX LDLR ZNF267 PRX E2F5 LRRC55 EPSTI1 STK10 CEP135 SHROOM1 FAM107A BAIAP2 C11orf96 COX19 TBCCD1 ADM5 PLAUR MAP7D1 CREB3L4 IL2RG STEAP1B PNN PHACTR1 MDM2 HNRNPM IKZF4 C5orf15 CHRNA7 E2F6 CLEC4M HSPA12A LEAP2 CEP19 SUCO GAN ZC3H4 NINJ2 AHSA1 LRIF1 PGS1 SCNN1B MT1G B3GAT3 ZNF451 SLC35F2 FAM53C GLUL SPAG1 TNFRSF4 NME2 CCRL2 DSEL OLFM1 NCF4 ID2 SRSF4 MEIS1 EPAS1 ADAMTSL4 HDAC9 CSRNP2 LYZ ATOH8 TFRC COL12A1 RPF2 BCAR3 URI1 ZNF280C ZNF266 ARHGAP45 UPK3B GALNT18 PNRC2 SMAP2 ANKRD44 RUMY1 HUWE1 SENP5 TYRO3 HTRA2 NADK2 MYC BCLAF3 ZNF256 WNT2B CEBPB HP SEMA3B PPP1R3G NRBP2 RTN1 SYNJ2 CTSS ERO1A LRCOL1 COL6A1 CLDN23 CBX7 FOSL1 KIAA1217 NECTIN1 ZNF496 ATP1B1 DONSON ARID5B RBM15 EFR3B NFIL3 SLC49A3 GSTM4 NGDN HSCB GNL3 STX3 WDR45 SLC20A2 SAFB2 WIPF3 ARID5A SBF1 USP37 CIART NGRN VEGFC PYCARD IFI27L2 ZNF547 SRSF1 EP300 RLIM CSNK1D RNF138 ZHX2 TM7SF3 PLCXD1 CYB5D1 FDXR CARMIL1 PDE6B CXCL3 WHRN CHD1 SLC71A1 PIK3C2B C2orf69 PPP6R2 ADCY5 SCARF2 HES6 STX16 NEDD4L LOXL4 HSPA9 CEBPZ MT1A ZNF473 BRI3 NIPA1 PCDHB4 PHLDB1 GAK C1S GPAT2 ZNF653 MSX1 CCDC57 TRIB1 IFRD1 YJEFN3 GCNT4 CHRNA3 CSF2RB ODC1 HEXIM1 HSPE1 ENOX1 RILPL1 MTHFR PRELP PTGFR MFHAS1 ULBP2 FGF11 MSC UBE2D3 SPON1 FAM171A2 CD68 CBX6 ZC3HAV1 SLC39A8 HTT TNFRSF10A CADM3 IDUA BST1 SPRED1 MILR1 GABARAP RBBP8 MYO3B ZNF512B WDR81 FEM1C PYROXD2 FBRSL1 UGDH ADNP SEC22C TTPAL PHF1 SPPL2A EFNB1 KRTAP4-11 ETV3 FBLN2 EHBP1 RABGEF1 NPL CXCL1 ACBD3 ABHD3 LIN37 PRUNE2 ZNF620 TBC1D4 ZNF12 C1orf52 CHRDL2 CD164 UBL3 TLCD2 DUSP4 C9orf40 MKNK1 H6PD DUSP14 ZNF551 S100A13 SCUBE2 DDX28 UGCG SGMS2 VANGL2 GHRL NEO1 ANTXR2 IER5 RBM47 KLHL21 TNFAIP3 CWC25 DOCK10 TMEM165 ABHD17C DCLK1 HLX OSGIN1 ZNF830 LYRM1 PVR HAUS3 DCP1A CDC42EP4 ARHGAP26 PTGS2 HACD1 PCOLCE IL27RA UBE2V1 IGSF22 MAP3K6 IL17RC LRATD1 GATA6 TARS1 PELI1 ANKRD42 CIB2 TAF4B ARC KAZN ATG2A DLG5 IRS2 CFH HINT3 CALHM6 SLC4A1 NHSL1 TANC1 ARHGEF10 CCL14 MOSMO POFUT2 TBK1 S1PR2 KITLG ANKRD10 KMT2B MXD4 RFFL EGR2 VAMP1 KLHL12 NPAS3 LTBP2 HAS3 PLIN2 CDK11A EIF4E3 PHC2 SRRM2 RRP12 SLC9A1 BTG1 NOL10 HIVEP1 MED24 BATF KBTBD11 PLEK JAK2 ARL5B ANKRD9 C1QTNF1 MAGI2 SPMIP5 RHBDL2 JMJD6 SAR1A ZNF703 ALDH1A3 GALNT14 PDGFD KMT5A CCDC117 POLD1 NFE2L3 SDE2 UPP1 TMEM176B CHKA TUBA1B TMEM237 TBCC ITPKC RALGDS PHLDA3 FAM20A SIK3 ZC3H3 CORO2B TCF7 ZNF487 TTC7B FOXC1 TRIM35 SLC30A7 C1orf115 ERO1B DUSP5 ARL4C SLC44A5 ZBTB42 REL STOML1 SLC8A1 SEMA6B PLAGL2 ARHGAP42 EIF4A3 RIGI NXF1 RNASET2 CSRP2 SESN2 PTPN12 SAMD13 DNAJA4 RASAL2 TIFA SERPINB9 NAV1 PCDH10 RNF227 PLCXD3 SENP3 CDKN1A TIGD5 CDK3 DNLZ HDGF LOXL1 TMEM70 CDCA7L CYP7B1 MAPK11 DENND3 SMYD4 ACTR3B LMNB1 RNF145 SEMA5A SIAH1 SSTR2 FOXO1 CR1 ARK2C CHAC2 ENTR1 PDK4 WNT5B GABPB1 IRGQ TAMALIN AHCYL1 PTGES ADAMTSL1 KIF13A SS18L2 TMEM74B REC8 SLC25A28 DENND2A ANXA1 ORAI1 CLEC4G TTC9 SYBU MAP1LC3A AGFG2 MED30 RASL11A KIAA0040 ITM2C MYBPC2 NYAP1 ZYX CD40 HSPB8 MMP15 H2AC6 CCDC9 DCN HYI ADAMTS5 SPTY2D1 DDIT3 MUC3A BLOC1S6 PTPRM LGALSL RAB39B ARHGEF11 IL4I1 COL9A2 PNPLA8 KIFC3 CTSC CPE B3GALT6 HOMER1 PMM2 HAUS4 TIMP3 FNDC11 INSIG2 KCNJ12 HBEGF CHKB GCLM PRRT2 ASRGL1 KHDC4 HSPA2 PRKX AUTS2 STX6 SLC2A6 NUDT4B KRABD2 SIAE PLOD2 TENT5A SRGAP1 TOMM5 KDM2A OSMR AASS CHCHD7 HSPA1B CXCL16 ANKRD33B NEMP1 ADAM23 PM20D2 HCCS SLC35D1 DTD1 B3GALNT1 TEAD3 GADD45A SLC35D2 H2BC21 BFSP1 HMGXB4 NOP16 CEBPD SOCS2 MAK EIF3J NFE2L1 ADAMTS9 EGR4 GMPPB MYRIP DMPK THBS1 DUS3L TIMM44 LITAF YTHDF1 TENT5C COL8A2 KIFC2 DAPK1 TICAM1 PLA2G5 MFSD12 SMARCA1 ZNF831 TCHH SYNGR1 TPRN ATG16L2 TMEM248 CD46 CLEC11A KCNJ14 PGP GSAP KCNQ3 DLC1 SGPP1 MMEL1 EGLN2 GP1BA TCF7L2 HHEX FAS PIM3 FBLN5 TMEM64 TMEM37 ZNF304 GALNT13 UBE2S CITED4 LRIG3 MBD3 TCAP AFAP1L2 UBE2M CNNM4 MADCAM1 PAOX VWA1 ABCA1 SLCO5A1 H1-2 SNAI2 MPP1 SEC23B ADA SRSF10 GPRC5A TGFB3 HSPA1A RFK RIPK2 ADO KDM6B IGFBP2 AOC3 ABHD17A PHKA1 EVC2 NSUN2 GNAS SLC7A8 EPHB2 DMKN SLC9B2 PLSCR1 SLC35F6 TINF2 PER2 YEATS4 PI4K2A ERI1 EMB CD52 CXCL12 CYP1B1 KCTD12 CD274 GRB10 CACHD1 ECHDC2 NBEA NUDT9 HLA-DRB5 FZD8 RFX2 CR1L DUSP16 DTX2 CETP CFP CUEDC1 ZNF317 EHBP1L1 ATXN7 APBB2 CLGN SLC46A3 OPHN1 RABGAP1L GDPD5 POLN POGK SELL UNC119 RASEF AMIGO2 CLIP3 ABLIM3 MYO1E CGAS MRNIP NFATC1 ENPP6 MT-ND3 MYL5 MUC1 RND1 NFKB1 HIF1A HAAO BIN3 YBX3 IDNK ARID4B LRRK1 GALNT16 OMG IFNGR1 HSPA13 ZBED3 PLEKHH3 TMEM220 PCDH7 ZBTB7A SLC7A5 COPRS DSTYK SCLY SELP ZNF385A PER3 TMEM39A IFI27 TNFRSF9 DALRD3 GPRC5C SRCIN1 MEPCE TGFBR3 ETS1 CAMKK2 MLF1 ING2 MARCO HMGA1 PCDH15 CTTNBP2 SLC35E3 CUL1 ZDHHC14 WSCD1 GUCY1B1 SLC39A14 MCMBP TMEM163 FBXO2 REPIN1 INPP1 RAB42 EMCN GUCY1A1 FERMT3 VPS9D1 PIGW WBP11 BAMBI ACCS NOP58 PPIF HSPA8 SLAMF1 HPS1 CPNE8 ZFAND5 TBC1D30 DLL1 PRR7 LRRC3 CKS2 ADAMTS4 F12 PEX5 RSKR RIPOR1 ACR IRF9 CD24 H2BC11 SEMA6C PLAAT1 LZTS2 SIK1 SAMD10 AK4 MMP9 FOXF1 CCDC3 GGT5 SLC25A44 PDE12 PGRMC1 TAF10 USP12 PLK3 CPNE5 CUL7 GJC2 EPOP TNFAIP2 BCL3 IL17RB PATJ USP36 AGER ABTB2 COX18 HSP90AB1 SPIB HOXD11 NRARP SLIT2 NABP1 SORD POU2F2 DDX5 NAV2 DDX51 GTF2B RAB8B EID2 MIOX MAN2A2 AGMO CRLF3 BTG3 NTNG1 TPM2 PFKFB3 POU6F1 PDXK SYT1 CSNK1G2 LASP1 STRADB STAB1 C5AR1 SHTN1 CCNG2 ATP1A1 TINCR ZNF140 CDC42SE1 ANKRD29 SAV1 FICD ZNF71 PSMD9 PM20D1 NFKB2 LGMN RDH10 ABRACL RGS16 ZBTB24 FBXL6 PSEN2 MIIP RAB10 CACTIN NFKBID BRD2 PAQR7 TANK MRAP2 USP7 PRXL2C DHRS7B EED SORBS2 RNF207 KCTD15 BAALC PLCD1 ANXA6 PARD3 PANK2 SDC4 CDV3 HMOX1 DOCK11 IL18R1 NFKBIB TRIB3 POLR2A CHN1 HIPK3 ASB1 SOS2 PRPF4 PASK FNDC4 ZNF853 VPS37C CXCL11 NPIPB15 ZCWPW1 ZNF385D SPATS2L GRHL1 TRAPPC5 EAF1 SPARCL1 IL6R BTBD6 ZNF618 PPP1CB ZNF222 NCEH1 AP1B1 FGL2 HSPA14 PANX1 OTULINL TUFT1 ZFP36L1 MAP3K12 SOCS1 MIDEAS ALOX5AP SMCR8 SHC2 SMCO4 WBP1 ZFP64 ARGLU1 CRY1 KLHL8 OSBPL10 ZNF548 MYO7A DRC12 P4HTM C1orf167 GRWD1 PLA1A FLYWCH1 YAP1 TMEM273 PXMP2 H2AZ1 NISCH ACP5 PLGRKT LRP3 MTHFD2 VMO1 ZNG1E SLC25A33 PPP1R3F TADA3 CNOT9 MEGF6 CXCR4 USF1 CLEC7A SMN1 EPHX1 SELE XBP1 LAP3 GPM6A DNTTIP2 TUBB2A TBC1D24 ZNF805 HS6ST1 DDX47 STX1B SOCS3 CISH TMEM185B EZH2 TRMO GGT7 GLYCTK DRC10 MSANTD3 UNK MAP3K13 PIK3R1 ARHGEF10L ASXL1 ARNT2 TNIP2 RAB24 ISYNA1 IL10RB LRRFIP2 GLB1L RASA4 HHIPL1 ZNF275 NOTCH2 PHLDA2 DUSP2 FAM76A RASIP1 CCL19 RAB21 POPDC2 DYNC1I1 GLIS3 RNF215 TRAF4 ACOT7 IER3 UBAP1 PRDM11 BEX2 SEPHS2 LIMK2 OXCT2 ZXDA DZIP1 NPIPB5 NCKAP5L SERTAD1 FBXO44 TLCD1 MGST1 CABLES1 GALNT15 IRAK2 GRK2 IGFBP3 ADAMTS3 SESN3 FXYD2 PLAT ZBTB21 ETV1 SLC39A4 PNRC1 CD38 SLC20A1 TTC39C TSR1 FJX1 GPX4 PPP1R15B PAK1IP1 RUBCN CENPL OTULIN SMURF1 LIFR AKIRIN1 FTH1 IL34 SOX12 PAK3 CDKN1C SLC8A3 IL1R1 NR2F1 WTAP SHANK3 PAPLN FKBP9 IQCN GLRX CAMK2N1 HSPH1 GCH1 USP6 PPP1R12C ZNRF1 FAM234B SLC25A19 CHL1 FLNA ETF1 SLC25A29 TDRD7 NRN1 FOXA3 ABCB10 MTFR1L TCF3 CLDN5 TOB1 MCC SLC6A16 SP6 GSDMD LDAF1 PITPNC1 AEN ATP11A PIP4K2A MTMR14 MAFB UTP4 MTFP1 NIN PPAN TSPAN4 FEZ2 TRIM54 DDX39A NOS2 ZNF846 CYTH1 UTP23 TCEAL9 NBEAL2 DAPK2 MAP3K14 FAM184B NIP7 KPNA4 LY75 G0S2 PLLP RAB38 SLC3A2 MGAT2 EPHX2 PEX6 C3 LRG1 CHST1 CHIC2 SBNO2 NRROS MEOX2 TXLNB MT1X CRK STK40 VIPR1 SERINC5 EHD4 EIF3B FAM162B ARHGAP19 DENND4A MEX3C KLF4 TPP1 ZDHHC23 GNE RAB3IL1 TYSND1 STK11 ARK2N MAN2B1 TPCN2 HSPA4L PLEKHG2 CDR2 CSRNP1 PELI2 ROBO1 ATXN2 TENM2 UBE2D1 ZNF558 NLGN4X KLHL15 RBM8A ARMCX1 KLF7 LRCH1 REM1 NET1 CCDC50 LYVE1 UCP2 PTGES2 IRF1 HSPA6 CTTN DIPK2A CLCN4 ARHGAP1 PRKCB BMP7 NFASC LARGE1 TNFRSF10B FIBIN AMH PF4 AKAP17A HHAT ZCCHC3 TIPARP ZFAND2A COBLL1 LASP1NB SHB ENPP2 FBXO48 TFE3 DERL1 TGFB2 DNAJC21 LAPTM4B FDX1 NAGLU ACTA2 PTGER4 MCTP2 RGS5 KCNE1 BLOC1S4 POLR1C ADGRL2 CEMIP2 JCHAIN IL11RA PDCD7 OTC STXBP6 SLCO3A1 TNFRSF1B AKAP8L ZBTB22 CCL20 ABCD4 SUB1 DDX3X HS3ST2 SCG3 FAM151A CERS4 DEGS2 MYOZ3 TRIM59 WHAMM NCK2 MERTK AXIN2 HS3ST3B1 HSD17B14 MXD1 NBPF14 DUOX1 BHLHE22 YRDC DDIAS RBM7 MED13 NPEPL1 CASZ1 SERPINB8 ACKR1 SFXN2 MME CENPH SEMA6D PPARA ZNF385B LMO4 FLCN THBS4 NHERF1 TNFRSF10D BMAL2 C1R DDX21 AMD1 PDLIM5 PWWP2B LAMC2 TYMP MID1IP1 JDP2 TLE3 KRT2 PRPS2 FBXO30 B4GALT4 ELOVL6 STMN3 NXN MAN2B2 RYBP WDR43 MCAM IRAK1 PREX1 THRB SLC24A4 NASP COL16A1 SNX8 NRG2 ELP5 CDC42EP1 FOSL2 MEST CLDN11 RAB27A GRTP1 SIPA1L1 WIPF2 IQCB1 MGAT4A SP3 GAS1 CD209 NFKBIA SLC44A3 PIGA EPS8 TMEM44 IL3RA PRKAR2B LRRC8B ARHGAP10 PRELID1 TSPYL1 C2CD2 GCA TADA2B CUL3 FAH RASGEF1B HES4 CAPG PLXNA4 RCOR1 CD4 TLR4 B4GALT5 FEN1 BBC3 SRSF6 CHCHD6 SLC50A1 VCPKMT DGKD YY1AP1 FUT7 SLC36A1 TBC1D9 SCARB1 ARIH1 NPHS1 SAMD14 EME2 N4BP2L1 TSPAN10 SERPINA5 CMTM6 SLC16A4 FRS2 SCGN EBI3 EMID1 BACC1 ELL2 PXDC1 SLC67A1 CHST11 IPMK STK17B CDK9 APH1B BARX2 UNC5C LPIN1 FRZB SYDE1 CA13 MAP3K8 SELENOS COTL1 ZBTB47 ABCA5 EIF1 OTUD4 KLF16 METRN ARHGEF6 AGAP1 KCMF1 NFATC2 EID3 RAP1B PSTPIP2 SIRT1 CHDH HMGN4 PDCD1LG2 CPEB2 ZNF232 HMGB2 DCLRE1C EMILIN2 MICALL2 PPP2CB IQSEC2 PIK3C2G RUNX1 MYADM RMND5B MCTP1 SULT1A3 SLFN5 HSPA1L GLDC DUS1L UTP15 PARD3B KCNS3 ZIC2 XYLT2 ASAP3 SLC19A3 RMDN2 FADS2 PHF23 RAP2A PAM16 TGIF1 ICAM1 CPLANE2 MGAT4B MARS2 SRGN H2AJ SUPV3L1 KSR1 TASOR2 WNT5A IRF2BP1 ACOT11 ANKRD55 BTNL8 HSD17B11 SPECC1 ANO9 SUSD6 CLSTN3 ST3GAL5 NUSAP1 INHBB ZNF674 PIM2 CDK11B FMOD TEX10 SLC9B1 TMCO4 SVIL FOXO3 ZNF442 CACNA1A BTN2A2 FUOM BTNL9 CDC37L1 ZFC3H1 SDK1 SPOCK3 SLC4A7 SYNJ1 TRAF1 INTS5 TRADD CSF1 ETV6 AKT1 PDCD4 MT-ATP8 MAP2K2 QTMAN TAGLN ZNF217 NBPF26 SLCO4A1 PLXNB2 HVCN1 ICAM5 RFNG FANCI PPRC1 PNP SULT1A1 MB21D2 INTS6L C1QL2 BATF3 SLC2A1 RAP2B PPP1R18 ARHGAP44 NBPF12 PEBP4 SLC12A2 DIP2C RAB3A STK3 LIN7C EGR3 FADS3 INSR MICB RNF19A AKNA PCSK6 NUAK2 LARP1B PLEKHM2 CPSF4 DNAJC2 CEACAM19 BRD1 PISD DHRS13 HNRNPH1 GGH RAB11FIP3 DENND6B NR6A1 MXRA7 SH3GLB2 GZF1 SLC25A45 ZXDB PDE6G PAM ADGRG1 PPP1R35 PPIL6 CXCL5 DPH2 NUP50 RAB20 SLC29A3 LTBR SEMA4C TAP1 PEG10 TGIF2 FAM222A CLIP2 CEMIP FCGR2A CYLD NFKBIE TNS3 AMDHD2 NXT2 IL15 ALYREF ANKRD37 SYT17 RAPGEF3 PITPNB ACACB UAP1 RRN3 AGFG1 DDX20 IRF8 WSB1 ELL VWF ZBTB5 CYBRD1 ARSA SRSF3 TNRC18 ALDH1A2 EFHD1 PIGX NPC1 CBX4 SNN ZNF787 DNAJB6 CR2 SRSF7 PHF10 ARHGAP28 NFKBIZ MORC2 MAMDC4 PPM1K MYOM2 RAB33B STX4 NOXA1 BAG3 HIC1 ZNF395 GCC1 GPSM3 ZNF436 BEX5 BASP1 UBALD2 LRRC59 LONRF1 KCNJ2 NKX3-1 VCAM1
Column: 41467_2025_64981_MOESM3_ESM.xlsx-downregulated-bulk

Paper: PMC12623973 (part 4 of 4)
